Source: Rummagene, which extracts columns of genes from supplementary tables. Genes are given as human symbols even where the study used another organism, and not in the table's order.

Genes (14): DDB2, PCNA, POLL, REV3L, EXO1, POLH, XPC, H2AX, APTX, RAD51C, PALB2, LIG1, RRM2B, RAD51
Column: pone.0053358.s005.xlsx-Sheet1-Table_S1_PCR_primer_sequences
Caption: time PCR machine. All samples were run in triplicate. Primers used are shown in **Table S1**  PCR primer sequences.(XLSX)  Click here for additional data file

Paper: PMC3532210
